Paper: PMC8358624
Gene lists read by software from the paper's tables and supplementary files (Rummagene). Names were converted to human gene symbols, whatever the organism studied; row order is not kept.

Column: ol-22-04-12974.nxml--Gene
Caption: and regulatory networks of the hub genes, miRNAs associated with hub genes were predicted (**Table III**)  The potential microRNAs associated with the hub genesMMP1MMP3POSTNFN1SERPINE1SPP1IGFBP3CXCL12STAT1MMP13SNAI2
Genes (11): FN1, IGFBP3, MMP1, SPP1, SNAI2, STAT1, POSTN, MMP13, SERPINE1, CXCL12, MMP3
